Paper: PMC7098961
Gene lists read by software from the paper's tables and supplementary files (Rummagene). Names were converted to human gene symbols, whatever the organism studied; row order is not kept.

Column: Table_1.xlsx-Sheet2-Unnamed_6
Caption: and Hardy–Weinberg equilibrium of all SNPs. Finally, 253 SNPs were left for association analyses (**Supplementary Table 1**)  Information of the raw genotype and p values for each SNP  Click here for additional data file
Genes (131): AADAC, ACSM2B, ACSM3, ADH1B, ADH1C, ADH4, ADHFE1, AGXT, ALDH1A1, ALDH1A2, ALDH1A3, ALDH1B1, ALDH2, ALDH3A1, ALDH3B1, ALDH3B2, ALDH5A1, ALDH7A1, ALDH9A1, AOX1, AS3MT, BAAT, CBR1, CBR3, CBR4, CDA, CEL, CES1, CES5A, CHST12, CHST13, CHST5, CHST8, COMT, CYB5R3, CYP11B1, CYP11B2, CYP19A1, CYP1A1, CYP1A2, CYP1B1, CYP20A1, CYP21A2, CYP24A1, CYP26B1, CYP27A1, CYP2A13, CYP2A6, CYP2A7, CYP2B6, CYP2C18, CYP2C19, CYP2C8, CYP2C9, CYP2D6, CYP2F1, CYP2W1, CYP39A1, CYP3A5, CYP4A11, CYP4A22, CYP4B1, CYP4F11, CYP4F12, CYP4F2, CYP4F3, CYP4F8, CYP7A1, DDOST, DHRS1, DHRS12, DHRS3, DPYD, EPHX1, EPHX2, ESD, FMO1, FMO2, FMO3, GAL3ST1, GLYAT, GNMT, GPX1, GPX5, GPX7, GSR, GSTA2, GSTA3, GSTM5, GSTO1, GSTO2, GSTP1, GSTZ1, GZMA, GZMB, HNMT, HSD17B14, INMT, NAT1, NAT2, NQO1, NQO2, NUDT15, PON1, PON2, POR, PTGS2, SOD2, SULT1A1, SULT1A2, SULT1B1, SULT1C2, SULT1C4, SULT2B1, TBXAS1, TPMT, UCHL1, UGT1A1, UGT1A3, UGT1A4, UGT1A5, UGT1A6, UGT1A8, UGT2A1, UGT2A3, UGT2B11, UGT2B4, UGT2B7, UGT3A1, UGT8, XDH
